Paper: PMC8511856
Source: Rummagene, which extracts columns of genes from supplementary tables. Genes are given as human symbols even where the study used another organism, and not in the table's order.

Column: 41577_2021_Article_626.nxml--Intrinsic_inhibitor
Caption: The human interferon-induced transmembrane protein (IFITM) family consists of five members, including IFITM**1**  Characteristics of intrinsic inhibitors of enveloped virus entryIFITM1, IFITM2, IFITM3ZMPSTE24CH25HLY6ENCOA7GILTCD74ADAP2
Genes (7): NCOA7 LY6E CH25H ZMPSTE24 ADAP2 CD74 IFI30
